Paper: PMC6259272
Source: Rummagene, which extracts columns of genes from supplementary tables. Genes are given as human symbols even where the study used another organism, and not in the table's order.

Column: molecules-15-08156.nxml--Atom
Caption: f+ for a nucleophilic attack and f0 for a radical attack (Table 4 and **Table 5**)  Fukui indexes f+, f– and f0 for selected atoms. (For notation refer to compound 3)f–C1C2C3C4C5C6C7C8C9C10C42C43C48
Genes (10): CDK5RAP2, C6, C5, C3, C2, C12orf57, C7, C4A, CDK5RAP1, C9
